Source: Rummagene, which extracts columns of genes from supplementary tables. Genes are given as human symbols even where the study used another organism, and not in the table's order.

Genes (12): ACTA2 GAPDH NANOG POU5F1 SNAI1 SNAI2 SOX2 TAGLN TBX18 TCF21 VCAM1 WT1
Column: ijms-22-04971.nxml--Gene
Caption: The primers used are reported in **Table 1**  List of primers used in this studyWT1TBX18TCF21VCAM1SNAI1SNAI2ACTA2SM22-alphaVIMENTINFIBRONECTIN1CALPONIN 1CYCLIN D1CKITNANOGOCT4SOX2FLST1ZEB 1ZEB 2GAPDH

Paper: PMC8125323
